Paper: PMC11909889
Gene lists read by software from the paper's tables and supplementary files (Rummagene). Names were converted to human gene symbols, whatever the organism studied; row order is not kept.

Column: 12885_2025_13888_MOESM7_ESM.xlsx-Table_S4-Unnamed_11
Genes (159): ABCC2 ABLIM1 ACAP2 ACLY ACOX3 ACTR3C ADGRF5 AKR1C2 ANKRD10 ANKRD13D AOC2 AP1M2 API5 ARID1B ARSG BCAS1 BCL2L13 BRD8 CAPN8 CBFA2T2 CBFB CCNT2 CDC45 CDH12 CDR2L CELF1 CENATAC CHAF1B CHI3L1 CHRNA6 CLCN6 CLEC16A CNBP COL12A1 DNASE1 DOP1B DYNC1LI2 ECT2 EIF3K ENOSF1 EPAS1 ERICH2 ESRP1 ETAA1 FAF1 FAM120B FLNA FLOT1 FPGS GART GGT7 GPBP1 GRAMD1C HECTD2 HELLS HKDC1 HNRNPL HSF1 HSPBAP1 ICA1 IMMT IPO5 KATNIP KIFC3 KRT7 LCLAT1 LRP11 LRP8 LUC7L2 MAPK8IP3 MBTPS2 MED23 MELK METTL1 MLPH MTBP MTSS1 NAP1L4 NDUFB8 NEDD9 NFS1 NPIPB12 NPIPB3 NRDC ODF2 OGA OGFOD3 OSBPL3 PBDC1 PCMTD1 PCMTD2 PEDS1 PFKM PKD1L2 PLAAT3 PNPLA3 POLR2J2 PPL PPP1R12A PPP1R13L PRAG1 PRKAR1B PRMT2 PRODH PRPF3 PTPN12 PUM2 PUM3 RAB26 RABEP1 RAI14 RANBP17 RASGRF1 RBM17 RBM28 RING1 RLIM RNPS1 SIRT6 SLC35E3 SLC35F2 SLC66A3 SMG9 SP1 SRGAP2 SRP9 STAU1 STRBP TANC1 TANC2 TBC1D8 TFB1M TMEM184B TMPRSS4 TNIP1 TNS3 TP53BP1 TRIP11 TXNRD2 UBE2D4 UBE2J1 UGCG UQCC1 USP4 VAC14 WDR12 WNT3 XPO4 ZBTB41 ZC3H14 ZC3H7B ZDHHC21 ZDHHC7 ZNF235 ZNF286A ZNF292 ZNF529 ZNF548 ZRANB2

Column: 12885_2025_13888_MOESM7_ESM.xlsx-Table_S5-Unnamed_10
Genes (15): AOC2 BCAS1 ETAA1 HELLS HKDC1 NAP1L4 NFS1 PCMTD2 PFKM PUM2 RANBP17 SP1 STAU1 TMPRSS4 UGCG
